Gene lists read by software from the paper's tables and supplementary files (Rummagene). Names were converted to human gene symbols, whatever the organism studied; row order is not kept.

Genes (6): C6, KRT1, F9, C6orf47, MAB21L3, HSPB8
Column: 11356_2019_Article_5064.nxml--Symbol
Caption: There are eleventh types of soils in Babylon Governorate (Table **2**)  The soil types, symbol, and their rating weights in Babylon GovernorateA7BC6E5′D5F9G4H11I18J17K1

Paper: PMC6923276
